Paper: PMC10013873 (part 7 of 7)
Gene lists read by software from the paper's tables and supplementary files (Rummagene). Names were converted to human gene symbols, whatever the organism studied; row order is not kept.

Column: pnas.2206758120.sd14.xlsx-Dataset_S14-Unnamed_877
Caption: Dataset S014 (XLSX)  Click here for additional data file
Genes (6): DSCAML1, NR4A3, CTU2, COMTD1, HSPA14, ANOS1

Column: pnas.2206758120.sd14.xlsx-Dataset_S14-Unnamed_878
Caption: Dataset S014 (XLSX)  Click here for additional data file
Genes (6): FRMD4A, SCN2B, ZNF282, OFD1, KCNMA1, CUL1

Column: pnas.2206758120.sd14.xlsx-Dataset_S14-Unnamed_879
Caption: Dataset S014 (XLSX)  Click here for additional data file
Genes (6): STAT5B, ANXA11, CUL5, MLLT10, UBE4A, S100G

Column: pnas.2206758120.sd14.xlsx-Dataset_S14-Unnamed_880
Caption: Dataset S014 (XLSX)  Click here for additional data file
Genes (6): CUTC, RPS6KA3, KAT8, ARHGAP21, KMT2A, GLUD1

Column: pnas.2206758120.sd14.xlsx-Dataset_S14-Unnamed_881
Caption: Dataset S014 (XLSX)  Click here for additional data file
Genes (6): PHLDB1, DDX3X, RBM14, SVIL, CWC27, ATAD1

Column: pnas.2206758120.sd14.xlsx-Dataset_S14-Unnamed_882
Caption: Dataset S014 (XLSX)  Click here for additional data file
Genes (6): KDM6A, DEF6, CWF19L1, TREH, WAC, KIF20B

Column: pnas.2206758120.sd14.xlsx-Dataset_S14-Unnamed_883
Caption: Dataset S014 (XLSX)  Click here for additional data file
Genes (6): CXXC5, YME1L1, CENATAC, DDX41, DGKK, CPEB3

Column: pnas.2206758120.sd14.xlsx-Dataset_S14-Unnamed_884
Caption: Dataset S014 (XLSX)  Click here for additional data file
Genes (6): CYB5D1, EPC1, VPS11, VSIG4, TECR, EXOC6

Column: pnas.2206758120.sd14.xlsx-Dataset_S14-Unnamed_885
Caption: Dataset S014 (XLSX)  Click here for additional data file
Genes (6): LGI1, C1QTNF4, CYB5R3, CUL2, NAP1L2, HMBS

Column: pnas.2206758120.sd14.xlsx-Dataset_S14-Unnamed_886
Caption: Dataset S014 (XLSX)  Click here for additional data file
Genes (6): SORBS1, LRRC73, NLRX1, NRP1, CYFIP1, NEXMIF

Column: pnas.2206758120.sd14.xlsx-Dataset_S14-Unnamed_887
Caption: Dataset S014 (XLSX)  Click here for additional data file
Genes (6): RET, BIRC6, BLNK, CYLC1, CBL, CYP46A1

Column: pnas.2206758120.sd14.xlsx-Dataset_S14-Unnamed_888
Caption: Dataset S014 (XLSX)  Click here for additional data file
Genes (6): CHM, CYP4V2, MCAM, ZNF503, BMS1, PGAM1

Column: pnas.2206758120.sd14.xlsx-Dataset_S14-Unnamed_889
Caption: Dataset S014 (XLSX)  Click here for additional data file
Genes (6): PRKG1, MFRP, PCDH11X, DACH1, PPFIA2, AVPI1

Column: pnas.2206758120.sd14.xlsx-Dataset_S14-Unnamed_890
Caption: Dataset S014 (XLSX)  Click here for additional data file
Genes (6): ANK3, GOLGA7B, RIPPLY1, FBXO46, OAF, DALRD3

Column: pnas.2206758120.sd14.xlsx-Dataset_S14-Unnamed_891
Caption: Dataset S014 (XLSX)  Click here for additional data file
Genes (6): DAP, GRIK4, CRTAC1, CDK8, HERC4, UPF3B

Column: pnas.2206758120.sd14.xlsx-Dataset_S14-Unnamed_892
Caption: Dataset S014 (XLSX)  Click here for additional data file
Genes (6): TBCEL, DAPK1, JMJD1C, GOT1, TENM1, GRK2

Column: pnas.2206758120.sd14.xlsx-Dataset_S14-Unnamed_893
Caption: Dataset S014 (XLSX)  Click here for additional data file
Genes (6): ARID5B, ERLIN1, HTATSF1, DBF4, TECTA, DAPK1

Column: pnas.2206758120.sd14.xlsx-Dataset_S14-Unnamed_894
Caption: Dataset S014 (XLSX)  Click here for additional data file
Genes (6): HSPA8, HNRNPH3, DBF4B, RSBN1, RBMX, NDUFB8

Column: pnas.2206758120.sd14.xlsx-Dataset_S14-Unnamed_895
Caption: Dataset S014 (XLSX)  Click here for additional data file
Genes (6): DBP, IL6ST, DDX21, SLC6A8, SFXN3, GRAMD1B

Column: pnas.2206758120.sd14.xlsx-Dataset_S14-Unnamed_896
Caption: Dataset S014 (XLSX)  Click here for additional data file
Genes (6): DCAF10, OR6X1, L1CAM, ARHGEF7, PSD, TET1

Column: pnas.2206758120.sd14.xlsx-Dataset_S14-Unnamed_897
Caption: Dataset S014 (XLSX)  Click here for additional data file
Genes (6): NSD1, MSANTD2, CCAR1, ACTR1A, DCAF12, MECP2

Column: pnas.2206758120.sd14.xlsx-Dataset_S14-Unnamed_898
Caption: Dataset S014 (XLSX)  Click here for additional data file
Genes (6): ROBO3, DCAF13, INA, PPP3CB, PLXNA3, VAV1

Column: pnas.2206758120.sd14.xlsx-Dataset_S14-Unnamed_899
Caption: Dataset S014 (XLSX)  Click here for additional data file
Genes (5): ROBO4, RARA, ATP5MK, KAT6B, DCAF17

Column: pnas.2206758120.sd14.xlsx-Dataset_S14-Unnamed_900
Caption: Dataset S014 (XLSX)  Click here for additional data file
Genes (5): SH3PXD2A, ELAVL1, DCAF5, HEPACAM, VCL

Column: pnas.2206758120.sd14.xlsx-Dataset_S14-Unnamed_901
Caption: Dataset S014 (XLSX)  Click here for additional data file
Genes (5): TRIM46, SEC24C, PKNOX2, SLK, DCLK2

Column: pnas.2206758120.sd14.xlsx-Dataset_S14-Unnamed_902
Caption: Dataset S014 (XLSX)  Click here for additional data file
Genes (5): DCP1A, ZSWIM8, STT3A, GSTO1, MGAT3

Column: pnas.2206758120.sd14.xlsx-Dataset_S14-Unnamed_903
Caption: Dataset S014 (XLSX)  Click here for additional data file
Genes (5): ZAP70, DCTN5, CAMK2G, PATE4, ADD3

Column: pnas.2206758120.sd14.xlsx-Dataset_S14-Unnamed_904
Caption: Dataset S014 (XLSX)  Click here for additional data file
Genes (5): ZMIZ1, DCUN1D1, SRF, PUS3, SMC3

Column: pnas.2206758120.sd14.xlsx-Dataset_S14-Unnamed_905
Caption: Dataset S014 (XLSX)  Click here for additional data file
Genes (5): ADCY3, DDX25, DLG5, ABLIM1, DCUN1D2

Column: pnas.2206758120.sd14.xlsx-Dataset_S14-Unnamed_906
Caption: Dataset S014 (XLSX)  Click here for additional data file
Genes (5): KCNMA1, HSPA12A, CDON, DCUN1D4, HNRNPH1

Column: pnas.2206758120.sd14.xlsx-Dataset_S14-Unnamed_907
Caption: Dataset S014 (XLSX)  Click here for additional data file
Genes (5): SHTN1, DDHD1, WAPL, SRPRA, EML5

Column: pnas.2206758120.sd14.xlsx-Dataset_S14-Unnamed_908
Caption: Dataset S014 (XLSX)  Click here for additional data file
Genes (5): HECTD2, RAB11FIP2, NCF1, FOXRED1, DDI2

Column: pnas.2206758120.sd14.xlsx-Dataset_S14-Unnamed_909
Caption: Dataset S014 (XLSX)  Click here for additional data file
Genes (5): BAG3, DDX17, KIRREL3, PCGF5, HCN1

Column: pnas.2206758120.sd14.xlsx-Dataset_S14-Unnamed_910
Caption: Dataset S014 (XLSX)  Click here for additional data file
Genes (5): DDX28, CPEB3, WDR44, PLEKHA1, ETS1

Column: pnas.2206758120.sd14.xlsx-Dataset_S14-Unnamed_911
Caption: Dataset S014 (XLSX)  Click here for additional data file
Genes (5): EIF3D, BTAF1, ARHGAP32, DOCK1, DDX31

Column: pnas.2206758120.sd14.xlsx-Dataset_S14-Unnamed_912
Caption: Dataset S014 (XLSX)  Click here for additional data file
Genes (5): EVX2, ST14, LGI1, DPYSL4, DDX39B

Column: pnas.2206758120.sd14.xlsx-Dataset_S14-Unnamed_913
Caption: Dataset S014 (XLSX)  Click here for additional data file
Genes (5): DDX3X, ADAMTS15, F12, STK32C, KIF11

Column: pnas.2206758120.sd14.xlsx-Dataset_S14-Unnamed_914
Caption: Dataset S014 (XLSX)  Click here for additional data file
Genes (5): ZMYM4, BLNK, RIC8A, DDX41, SNX19

Column: pnas.2206758120.sd14.xlsx-Dataset_S14-Unnamed_915
Caption: Dataset S014 (XLSX)  Click here for additional data file
Genes (5): HELLS, ZNRF3, HRAS, IGSF9B, DDX5

Column: pnas.2206758120.sd14.xlsx-Dataset_S14-Unnamed_916
Caption: Dataset S014 (XLSX)  Click here for additional data file
Genes (5): DDX51, RPS6KA1, NCAPD3, TALDO1, PIK3AP1

Column: pnas.2206758120.sd14.xlsx-Dataset_S14-Unnamed_917
Caption: Dataset S014 (XLSX)  Click here for additional data file
Genes (5): IQSEC3, DDX54, CEND1, ADAR, TM9SF3

Column: pnas.2206758120.sd14.xlsx-Dataset_S14-Unnamed_918
Caption: Dataset S014 (XLSX)  Click here for additional data file
Genes (5): SLIT1, SLC6A12, MYO18A, SLC25A22, DDX59

Column: pnas.2206758120.sd14.xlsx-Dataset_S14-Unnamed_920
Caption: Dataset S014 (XLSX)  Click here for additional data file
Genes (5): KDM6B, CHUK, DEGS1, TOLLIP, CACNA1C

Column: pnas.2206758120.sd14.xlsx-Dataset_S14-Unnamed_921
Caption: Dataset S014 (XLSX)  Click here for additional data file
Genes (5): NAP1L4, FOXM1, DEK, KCNK12, PPRC1

Column: pnas.2206758120.sd14.xlsx-Dataset_S14-Unnamed_922
Caption: Dataset S014 (XLSX)  Click here for additional data file
Genes (5): RHOG, TRIM8, RBM15, DENND1B, RHNO1

Column: pnas.2206758120.sd14.xlsx-Dataset_S14-Unnamed_923
Caption: Dataset S014 (XLSX)  Click here for additional data file
Genes (5): RRM1, DENND4A, PRR20A, SUFU, PRMT8

Column: pnas.2206758120.sd14.xlsx-Dataset_S14-Unnamed_924
Caption: Dataset S014 (XLSX)  Click here for additional data file
Genes (5): VWF, TRIM3, NFKB2, PRR20E, DENND4C

Column: pnas.2206758120.sd14.xlsx-Dataset_S14-Unnamed_925
Caption: Dataset S014 (XLSX)  Click here for additional data file
Genes (5): CNNM2, TPP1, CHST8, PLEKHG6, DENND5B

Column: pnas.2206758120.sd14.xlsx-Dataset_S14-Unnamed_926
Caption: Dataset S014 (XLSX)  Click here for additional data file
Genes (5): IPO7, CYLD, NCAPD2, DENND6B, TAF5

Column: pnas.2206758120.sd14.xlsx-Dataset_S14-Unnamed_927
Caption: Dataset S014 (XLSX)  Click here for additional data file
Genes (5): CHD4, SBF2, COMP, DESI1, SMC3

Column: pnas.2206758120.sd14.xlsx-Dataset_S14-Unnamed_928
Caption: Dataset S014 (XLSX)  Click here for additional data file
Genes (5): RPS13, SHOC2, LRATD2, DFFB, ACRBP

Column: pnas.2206758120.sd14.xlsx-Dataset_S14-Unnamed_929
Caption: Dataset S014 (XLSX)  Click here for additional data file
Genes (5): TDRD1, PTMS, LDHA, PJVK, MAP2K7

Column: pnas.2206758120.sd14.xlsx-Dataset_S14-Unnamed_930
Caption: Dataset S014 (XLSX)  Click here for additional data file
Genes (5): FHIP2A, AFF4, CD163L1, TSG101, DGAT1

Column: pnas.2206758120.sd14.xlsx-Dataset_S14-Unnamed_931
Caption: Dataset S014 (XLSX)  Click here for additional data file
Genes (5): DGCR6L, ATRNL1, CD163, ACTN1, PTPN5

Column: pnas.2206758120.sd14.xlsx-Dataset_S14-Unnamed_932
Caption: Dataset S014 (XLSX)  Click here for additional data file
Genes (5): LIN7C, NYNRIN, DGCR8, SLC2A14, TIAL1

Column: pnas.2206758120.sd14.xlsx-Dataset_S14-Unnamed_933
Caption: Dataset S014 (XLSX)  Click here for additional data file
Genes (5): EIF3A, DHRS13, SP8, TCP11L1, A2ML1

Column: pnas.2206758120.sd14.xlsx-Dataset_S14-Unnamed_934
Caption: Dataset S014 (XLSX)  Click here for additional data file
Genes (5): CD59, CDC50B, A2M, PDZD8, DHRSX

Column: pnas.2206758120.sd14.xlsx-Dataset_S14-Unnamed_935
Caption: Dataset S014 (XLSX)  Click here for additional data file
Genes (5): CAT, DHX29, CUX2, PZP, MCMBP

Column: pnas.2206758120.sd14.xlsx-Dataset_S14-Unnamed_936
Caption: Dataset S014 (XLSX)  Click here for additional data file
Genes (5): PDHX, ZNF322, CLEC7A, FGFR2, DHX30

Column: pnas.2206758120.sd14.xlsx-Dataset_S14-Unnamed_937
Caption: Dataset S014 (XLSX)  Click here for additional data file
Genes (5): ZRANB1, DHX40, STYK1, SLC1A2, SPTBN2

Column: pnas.2206758120.sd14.xlsx-Dataset_S14-Unnamed_938
Caption: Dataset S014 (XLSX)  Click here for additional data file
Genes (5): EIF4A1, DICER1, EBF3, TAS2R10, HSD17B12

Column: pnas.2206758120.sd14.xlsx-Dataset_S14-Unnamed_939
Caption: Dataset S014 (XLSX)  Click here for additional data file
Genes (5): TAS2R46, PRMT1, DIP2A, EXT2, PSMD13

Column: pnas.2206758120.sd14.xlsx-Dataset_S14-Unnamed_940
Caption: Dataset S014 (XLSX)  Click here for additional data file
Genes (5): MAPK8IP1, WNT1, DIP2B, MUC5B, PRB3

Column: pnas.2206758120.sd14.xlsx-Dataset_S14-Unnamed_941
Caption: Dataset S014 (XLSX)  Click here for additional data file
Genes (5): AP2A2, SEMA3F, PRB4, DGKZ, DIP2C

Column: pnas.2206758120.sd14.xlsx-Dataset_S14-Unnamed_942
Caption: Dataset S014 (XLSX)  Click here for additional data file
Genes (5): NUP98, SETD1A, SLC49A4, ARHGAP1, ETV6

Column: pnas.2206758120.sd14.xlsx-Dataset_S14-Unnamed_943
Caption: Dataset S014 (XLSX)  Click here for additional data file
Genes (5): DGKZ, BCL2L14, CKAP5, DIS3L2, NAP1L4

Column: pnas.2206758120.sd14.xlsx-Dataset_S14-Unnamed_944
Caption: Dataset S014 (XLSX)  Click here for additional data file
Genes (5): RRM1, LRP6, CELF2, ARFGAP2, DISP3

Column: pnas.2206758120.sd14.xlsx-Dataset_S14-Unnamed_945
Caption: Dataset S014 (XLSX)  Click here for additional data file
Genes (5): TPR, DLAT, MANSC1, MADD, FHIP1B

Column: pnas.2206758120.sd14.xlsx-Dataset_S14-Unnamed_946
Caption: Dataset S014 (XLSX)  Click here for additional data file
Genes (5): PSMC3, ASIC1, DCHS1, CREBL2, DLG1

Column: pnas.2206758120.sd14.xlsx-Dataset_S14-Unnamed_947
Caption: Dataset S014 (XLSX)  Click here for additional data file
Genes (5): GSG1, DENND2B, NDUFS3, DLG5, RHOV

Column: pnas.2206758120.sd14.xlsx-Dataset_S14-Unnamed_948
Caption: Dataset S014 (XLSX)  Click here for additional data file
Genes (5): DLX1, FRYL, DENND5A, MTCH2, GRIN2B

Column: pnas.2206758120.sd14.xlsx-Dataset_S14-Unnamed_949
Caption: Dataset S014 (XLSX)  Click here for additional data file
Genes (5): DMXL2, GDF11, RTN4RL2, PTPRO, USP47

Column: pnas.2206758120.sd14.xlsx-Dataset_S14-Unnamed_950
Caption: Dataset S014 (XLSX)  Click here for additional data file
Genes (5): DNAAF5, CTR9, AEBP2, CTNND1, GRM5

Column: pnas.2206758120.sd14.xlsx-Dataset_S14-Unnamed_951
Caption: Dataset S014 (XLSX)  Click here for additional data file
Genes (5): SYT7, IPO7, HCN4, PDE3A, DNAJA2

Column: pnas.2206758120.sd14.xlsx-Dataset_S14-Unnamed_952
Caption: Dataset S014 (XLSX)  Click here for additional data file
Genes (5): ADRA2C, SLCO1C1, DNAJB14, FTH1, WEE1

Column: pnas.2206758120.sd14.xlsx-Dataset_S14-Unnamed_953
Caption: Dataset S014 (XLSX)  Click here for additional data file
Genes (5): COPB1, SLCO1B3, DNAJC10, CTNNA1, AHNAK

Column: pnas.2206758120.sd14.xlsx-Dataset_S14-Unnamed_955
Caption: Dataset S014 (XLSX)  Click here for additional data file
Genes (5): DNAJC27, GTF2H1, SLCO1B1, B3GAT3, CORO1A

Column: pnas.2206758120.sd14.xlsx-Dataset_S14-Unnamed_956
Caption: Dataset S014 (XLSX)  Click here for additional data file
Genes (5): SNRK, GNG3, E2F8, CMAS, DNAJC3

Column: pnas.2206758120.sd14.xlsx-Dataset_S14-Unnamed_957
Caption: Dataset S014 (XLSX)  Click here for additional data file
Genes (5): DNAJC30, SLC3A2, GALR2, SPTY2D1, SOX5

Column: pnas.2206758120.sd14.xlsx-Dataset_S14-Unnamed_958
Caption: Dataset S014 (XLSX)  Click here for additional data file
Genes (5): RTN3, BCAT1, H3C15, NAV2, DNMT1

Column: pnas.2206758120.sd14.xlsx-Dataset_S14-Unnamed_959
Caption: Dataset S014 (XLSX)  Click here for additional data file
Genes (5): DNAI7, LGR4, H3C14, MARK2, DOCK7

Column: pnas.2206758120.sd14.xlsx-Dataset_S14-Unnamed_960
Caption: Dataset S014 (XLSX)  Click here for additional data file
Genes (5): MED21, DOK6, PAX6, BRPF3, MACROD1

Column: pnas.2206758120.sd14.xlsx-Dataset_S14-Unnamed_961
Caption: Dataset S014 (XLSX)  Click here for additional data file
Genes (5): QSER1, STK38L, DOLPP1, STIP1, GIT1

Column: pnas.2206758120.sd14.xlsx-Dataset_S14-Unnamed_962
Caption: Dataset S014 (XLSX)  Click here for additional data file
Genes (5): BAD, SMARCA1, CSTF3, ERGIC2, DOT1L

Column: pnas.2206758120.sd14.xlsx-Dataset_S14-Unnamed_963
Caption: Dataset S014 (XLSX)  Click here for additional data file
Genes (5): DPAGT1, CAPRIN1, PRDX5, LMNA, CAPRIN2

Column: pnas.2206758120.sd14.xlsx-Dataset_S14-Unnamed_964
Caption: Dataset S014 (XLSX)  Click here for additional data file
Genes (5): PRDM8, DPH1, DENND5B, PYGM, TRAF6

Column: pnas.2206758120.sd14.xlsx-Dataset_S14-Unnamed_965
Caption: Dataset S014 (XLSX)  Click here for additional data file
Genes (5): EHD1, API5, DPP3, RESF1, CLCN3

Column: pnas.2206758120.sd14.xlsx-Dataset_S14-Unnamed_966
Caption: Dataset S014 (XLSX)  Click here for additional data file
Genes (5): FGD4, TTC17, DRAP1, TM7SF2, ZNF835

Column: pnas.2206758120.sd14.xlsx-Dataset_S14-Unnamed_967
Caption: Dataset S014 (XLSX)  Click here for additional data file
Genes (5): DNM1L, CAPN1, CUL5, DRAXIN, MAPK8IP1

Column: pnas.2206758120.sd14.xlsx-Dataset_S14-Unnamed_968
Caption: Dataset S014 (XLSX)  Click here for additional data file
Genes (5): DGKZ, CFL1, DRG1, KIF21A, ATP6V1A

Column: pnas.2206758120.sd14.xlsx-Dataset_S14-Unnamed_969
Caption: Dataset S014 (XLSX)  Click here for additional data file
Genes (5): DSE, CRY2, FIBP, LRRK2, AHCYL1

Column: pnas.2206758120.sd14.xlsx-Dataset_S14-Unnamed_970
Caption: Dataset S014 (XLSX)  Click here for additional data file
Genes (5): HNRNPA0, DSTYK, MUC19, PHF21A, BANF1

Column: pnas.2206758120.sd14.xlsx-Dataset_S14-Unnamed_971
Caption: Dataset S014 (XLSX)  Click here for additional data file
Genes (5): AMBRA1, DTD1, PDZRN4, PACS1, KIF3B

Column: pnas.2206758120.sd14.xlsx-Dataset_S14-Unnamed_972
Caption: Dataset S014 (XLSX)  Click here for additional data file
Genes (5): CKAP5, KLC2, METTL3, YAF2, DTX4

Column: pnas.2206758120.sd14.xlsx-Dataset_S14-Unnamed_973
Caption: Dataset S014 (XLSX)  Click here for additional data file
Genes (5): SERBP1, DTYMK, CELF1, TWF1, RAB1B

Column: pnas.2206758120.sd14.xlsx-Dataset_S14-Unnamed_974
Caption: Dataset S014 (XLSX)  Click here for additional data file
Genes (5): FNBP4, DBX2, UNC5A, RIN1, DUS2

Column: pnas.2206758120.sd14.xlsx-Dataset_S14-Unnamed_975
Caption: Dataset S014 (XLSX)  Click here for additional data file
Genes (5): ACTN3, CDC73, DUSP12, SSRP1, ANO6

Column: pnas.2206758120.sd14.xlsx-Dataset_S14-Unnamed_976
Caption: Dataset S014 (XLSX)  Click here for additional data file
Genes (5): TP63, ZDHHC5, DUSP7, ARID2, SPTBN2

Column: pnas.2206758120.sd14.xlsx-Dataset_S14-Unnamed_977
Caption: Dataset S014 (XLSX)  Click here for additional data file
Genes (5): DVL3, TMEM102, PC, CTNND1, SCAF11

Column: pnas.2206758120.sd14.xlsx-Dataset_S14-Unnamed_978
Caption: Dataset S014 (XLSX)  Click here for additional data file
Genes (5): WDTC1, AMIGO2, DYNC1H1, OSBP, GRK2

Column: pnas.2206758120.sd14.xlsx-Dataset_S14-Unnamed_979
Caption: Dataset S014 (XLSX)  Click here for additional data file
Genes (5): RAPGEF3, PPP3CB, PPP1CA, DYNC1LI2, PATL1

Column: pnas.2206758120.sd14.xlsx-Dataset_S14-Unnamed_980
Caption: Dataset S014 (XLSX)  Click here for additional data file
Genes (5): MDC1, COL2A1, DYNLL1, DDB1, CORO1B

Column: pnas.2206758120.sd14.xlsx-Dataset_S14-Unnamed_981
Caption: Dataset S014 (XLSX)  Click here for additional data file
Genes (5): AIP, PRPF19, DYRK1A, PFKM, CFB

Column: pnas.2206758120.sd14.xlsx-Dataset_S14-Unnamed_982
Caption: Dataset S014 (XLSX)  Click here for additional data file
Genes (5): CPSF7, GSTP1, XKR4, DZIP1, CCDC184

Column: pnas.2206758120.sd14.xlsx-Dataset_S14-Unnamed_983
Caption: Dataset S014 (XLSX)  Click here for additional data file
Genes (5): TADA2B, NDUFV1, E4F1, MYRF, ANP32D

Column: pnas.2206758120.sd14.xlsx-Dataset_S14-Unnamed_984
Caption: Dataset S014 (XLSX)  Click here for additional data file
Genes (5): RALGAPA1, KANSL2, EARS2, FADS2, CPT1A

Column: pnas.2206758120.sd14.xlsx-Dataset_S14-Unnamed_985
Caption: Dataset S014 (XLSX)  Click here for additional data file
Genes (5): PPFIA1, EBPL, GATA3, CCNT1, INCENP

Column: pnas.2206758120.sd14.xlsx-Dataset_S14-Unnamed_986
Caption: Dataset S014 (XLSX)  Click here for additional data file
Genes (5): LRP4, HNRNPUL2, CTTN, EDEM1, ADCY6

Column: pnas.2206758120.sd14.xlsx-Dataset_S14-Unnamed_987
Caption: Dataset S014 (XLSX)  Click here for additional data file
Genes (5): DDX23, ETF1, EEA1, GANAB, SHANK2

Column: pnas.2206758120.sd14.xlsx-Dataset_S14-Unnamed_988
Caption: Dataset S014 (XLSX)  Click here for additional data file
Genes (5): PDE2A, EEF1A1, MORC2, EEF1G, DRC2

Column: pnas.2206758120.sd14.xlsx-Dataset_S14-Unnamed_989
Caption: Dataset S014 (XLSX)  Click here for additional data file
Genes (5): EEF1B2, INTS5, RAB6A, KMT2D, PRAMEF14

Column: pnas.2206758120.sd14.xlsx-Dataset_S14-Unnamed_990
Caption: Dataset S014 (XLSX)  Click here for additional data file
Genes (5): NXF1, EFCAB11, TUBA1A, GTF3C4, PGM2L1

Column: pnas.2206758120.sd14.xlsx-Dataset_S14-Unnamed_991
Caption: Dataset S014 (XLSX)  Click here for additional data file
Genes (5): ARRB1, TROAP, EFCAB5, DDN, STIP1

Column: pnas.2206758120.sd14.xlsx-Dataset_S14-Unnamed_992
Caption: Dataset S014 (XLSX)  Click here for additional data file
Genes (5): KCNH3, EFCAB7, MARK2, RPS3, TRPM3

Column: pnas.2206758120.sd14.xlsx-Dataset_S14-Unnamed_993
Caption: Dataset S014 (XLSX)  Click here for additional data file
Genes (5): CARD11, EFNA5, NRXN2, FMNL3, MAP6

Column: pnas.2206758120.sd14.xlsx-Dataset_S14-Unnamed_994
Caption: Dataset S014 (XLSX)  Click here for additional data file
Genes (5): EFNB2, NACC2, RASGRP2, CAPN5, NCKAP5L

Column: pnas.2206758120.sd14.xlsx-Dataset_S14-Unnamed_995
Caption: Dataset S014 (XLSX)  Click here for additional data file
Genes (5): PAK1, FAIM2, GOLGA6L1, EFS, RPS6KA4

Column: pnas.2206758120.sd14.xlsx-Dataset_S14-Unnamed_996
Caption: Dataset S014 (XLSX)  Click here for additional data file
Genes (5): RBM5, EGR3, TENM4, MEN1, LIMA1

Column: pnas.2206758120.sd14.xlsx-Dataset_S14-Unnamed_997
Caption: Dataset S014 (XLSX)  Click here for additional data file
Genes (5): DLG2, EHMT2, DIP2B, SF1, CNOT6L

Column: pnas.2206758120.sd14.xlsx-Dataset_S14-Unnamed_998
Caption: Dataset S014 (XLSX)  Click here for additional data file
Genes (5): EI24, TMEM126A, TFCP2, ATG2A, CACNG3

Column: pnas.2206758120.sd14.xlsx-Dataset_S14-Unnamed_999
Caption: Dataset S014 (XLSX)  Click here for additional data file
Genes (5): POU6F1, EIF1, SYVN1, PICALM, SRSF10

Column: pnas.2206758120.sd14.xlsx-Dataset_S14-Unnamed_1000
Caption: Dataset S014 (XLSX)  Click here for additional data file
Genes (5): GRM5, DPF2, EIF1AD, TRPC5, SCN8A

Column: pnas.2206758120.sd14.xlsx-Dataset_S14-Unnamed_1001
Caption: Dataset S014 (XLSX)  Click here for additional data file
Genes (5): GRIA4, NOTCH3, LTBP3, KRT80, EIF2AK2

Column: pnas.2206758120.sd14.xlsx-Dataset_S14-Unnamed_1002
Caption: Dataset S014 (XLSX)  Click here for additional data file
Genes (5): KRT81, RELA, AASDHPPT, KPNA6, EIF2B5

Column: pnas.2206758120.sd14.xlsx-Dataset_S14-Unnamed_1003
Caption: Dataset S014 (XLSX)  Click here for additional data file
Genes (5): GUCY1A2, SF3B2, EIF3B, ZNF672, KRT82

Column: pnas.2206758120.sd14.xlsx-Dataset_S14-Unnamed_1004
Caption: Dataset S014 (XLSX)  Click here for additional data file
Genes (5): EIF3E, CUL5, KRT75, OR2A1, SART1

Column: pnas.2206758120.sd11.xlsx-Dataset_S11-cluster_gene
Caption: Dataset S011 (XLSX)  Click here for additional data file
Genes (728): CADM2, ARHGAP12, FAM153A, ARNT2, SFXN5, ANKRD18A, EPRS1, ZC2HC1A, HMGCR, ATP6V0B, SAMD4B, PSD, CKAP5, SORBS2, NDUFA8, RNF157, ATG4B, FUS, ME3, MKRN1, PPFIA1, UBR1, SORBS1, COPS7B, CHRM3, SMG1, TERF2, MGAT5B, CEP20, SCAPER, SLC25A11, EMC4, DDX25, BOD1L1, BMPR1A, RXRB, NXPE3, RPS6KA2, NEO1, CIZ1, EIF4G3, EIF4A2, FBRSL1, PDE4B, RNF112, MKLN1, UNC13C, ERCC1, NUDT4, APLP2, CTTN, UBTF, NRCAM, DLG2, VPS41, SRP54, ZDHHC21, CPNE5, EPHA5, HDAC9, CDH10, UBC, BRAF, HNRNPC, HSPA12A, LY6H, PDK2, MPHOSPH9, USP16, TSPOAP1, DLGAP4, CALU, MAN2A2, MAP2, CCDC92, MINK1, LMTK2, DOCK7, FOXJ3, PRKCI, SPCS3, RBM39, WDFY3, PDZD2, CAST, CLTA, TRHDE, UBE2G2, CPT1A, LYST, PTPN11, NCAM1, PPP2R2A, DOP1A, ADGRB2, USP12, UBR4, ANKRD28, PAK5, RTN4, WAC, RBM33, ANKLE2, LRRC7, HNRNPLL, KAT6B, ARID4A, STAU1, EWSR1, RPS3A, MADD, JMJD1C, TMEM87A, SNTG1, OSBPL10, KCNH5, ASAP1, SLC30A6, BIRC6, CKAP2, NDUFS4, CIAPIN1, SNX32, ACAP2, TRIM37, FEZ2, GTF3C5, SUN1, CTBP1, CYRIA, FMN2, PRUNE2, CDC42BPA, TMEM130, PIBF1, ABHD12, BLTP2, BCAS2, N4BP2L2, SLC26A8, SLC35F3, INTS3, NTRK3, CNGB1, TTYH3, QTMAN, SARAF, DPY19L2, SIDT1, SUPT20H, DLG1, SCAMP5, NUP133, CIC, FXR1, PRUNE1, SUGP2, AMPD3, NARS1, PTPRS, GRIA2, NPAS2, PAN3, BIN1, DZIP1, RALGAPA2, FAM168B, PSMC6, CNIH2, SCAF4, CACNB1, CAMK2B, CSMD3, DGKZ, KIAA0586, BAG6, MCF2L2, FBH1, DMXL1, ATG16L1, POLD2, SLC17A5, MTMR12, AZIN2, EPHA4, ACTN2, TSNARE1, HSPBP1, DYM, CHD9, CELF4, FKBP15, CEP290, CTNND2, COBL, NAP1L1, TRAPPC6B, DPP10, SSR2, CEP85L, SERAC1, TBC1D9, RAPGEF4, FBXL16, IL1RAP, RAF1, DLGAP1, VPS13C, USP30, RIMS2, MYSM1, EPS15L1, CCNL1, CARF, IBTK, PLCB1, KCNAB2, CSDE1, DNAJC13, SH3RF1, SCYL2, ADGRL1, REX1BD, RANGAP1, JADE2, SH3BGRL2, UBR2, MAPK9, SLC22A10, BZW2, PTPRD, CBX1, SUPT3H, TMEM179, CADPS, DYNC1H1, TTC19, RELCH, PRKCD, LMO3, SEZ6L, KIAA1328, AQR, CCDC7, UQCRH, KCNC2, POLR3A, TRIM2, MPZL1, PCDH9, NCAM2, ATP2B2, PPIG, PKNOX2, USP32, PRKACB, PICALM, ORC4, HEXB, FAM171A2, UBXN4, CHGA, SLC66A2, HMGCLL1, TMEM184B, KIAA0319, UBE2H, RANBP2, CPLANE1, GIGYF2, UBE2K, PAPSS1, RABGAP1, FBXO9, GFM2, NPM2, DNM2, RAB11FIP4, REPS1, BLTP3A, EIF4ENIF1, NDUFB9, SLC17A7, PDS5A, BBS7, ATP5PD, LRFN5, USP25, SPG11, ANKRD36C, SPAG9, EPHX4, NRXN1, DMTN, AGAP2, HERC3, SYT5, RNPS1, OXR1, SEMA4D, EMSY, PSMA3, PFDN1, NFX1, ELMO2, SORCS1, NFE2L1, MEF2C, PLBD2, STK11IP, COX7A2, LPGAT1, AHCTF1, SEC16A, PDE4D, TCF4, SYNE1, SUMF2, NCALD, CUL2, PCM1, CHD3, NADK, PHAX, ATP8A2, PTPRN2, PFKM, GBF1, MMP16, RPLP1, GLS, SOBP, EFCAB7, PPP4R3B, FBXW11, ARIH1, KCTD20, RNF180, MBNL1, CCNH, BCL7B, COP1, CTIF, ARHGAP33, FNBP4, SFXN3, PITRM1, DST, NAPG, DOCK3, LCOR, DNM1, CSNK1A1, PPP6R3, GRIA1, CEP192, HBS1L, DYNC1LI1, ARHGEF11, DDHD1, TUT7, MITD1, ICA1L, ODF2L, CNOT4, MICAL3, CASD1, WASHC4, CCM2, B3GALNT2, LIMK1, CPT1C, ATP9A, ANXA7, RGL2, SGIP1, TSPAN33, SLC29A4, RAPGEF1, ACADM, ATG5, MRPS33, RGS7, TUB, TATDN3, REEP5, PNISR, MYO9A, PDK1, CAMTA1, CIRBP, PHF14, SCAI, COPS5, PLEKHA5, PRPF39, SNTB2, ATF6, ANKRD36B, RBM5, SAFB2, ERP44, RALGAPA1, TLE5, SYNGAP1, U2SURP, STXBP5, CLASRP, QDPR, RBBP5, PUM1, TCP11L1, FMNL2, PHF3, ABCB10, KMT2C, IQSEC1, ADGRL2, SCAP, MCCC1, CYP46A1, PTPRT, SNX19, SMG7, UBE2G1, ITM2B, GOT1, PUM2, GCC2, DNAAF11, SRSF11, RXFP1, NEMF, ST3GAL5, ADCK1, BTAF1, MIPOL1, YWHAE, MED15, ANKRD18B, VSTM2L, SMPD4, RYR3, CAPN7, ANKRD52, MCF2L, OPTN, ELP3, HYDIN, PCNX1, ABCA5, TRPC4, KIAA0930, PCCA, RYR2, GSTA4, BCLAF1, PRPF8, HECTD2, ADCY1, EXOC6B, TTC39B, LPIN1, NDRG3, GDI2, SIK3, EEF1D, KMT5B, NALCN, UBR5, RAP1GDS1, CREBBP, SELENOI, SFXN4, LRRC49, DOCK9, PPFIA2, TIMM9, LMBR1, TYW1, EPN2, COQ10B, MAPKAP1, XRCC6, MSH2, SH3GL2, UBFD1, SLC4A10, WSB1, ABR, ADI1, KPNA5, ZNF273, PACSIN1, ADAM10, TTC3, SIAE, TUSC3, CELF1, NRBP2, PTPN18, LARP1B, AK9, AHI1, HERC1, EML4, MEIS3, ACTR10, BRSK2, KLHL24, NSD1, DLD, SETDB2, VPS13A, RPL5, APTX, ACTR2, DNM1L, CRLS1, ATP2B1, GPR155, GRK4, COX5A, LMF2, MAP3K13, KGD4, GPS1, MGA, TSPAN13, LRP1B, NIN, MYO16, CNTN4, AP2B1, MIA2, ZNF138, EXOC6, FNIP1, HMGCS1, SNX10, LIN7A, GPATCH2L, NCEH1, SAR1A, MARK3, LRRFIP1, PREPL, GFPT2, SYTL2, RTCA, LIMCH1, SAMD12, REV3L, ATP6V1E1, ZER1, TMX3, PTK2, MAP1A, KALRN, IPO13, ZSWIM8, ESRRG, EXOC7, SNAP91, SNRPD3, AP1M1, ZC3H14, SHPRH, DOCK4, PPP2R5E, ARID4B, POLB, ABCA2, LARP1, WASF3, SEZ6L2, TFDP2, VPS29, HEATR3, NDUFS8, GSPT1, NKTR, STYXL1, PJA2, SLC9D1, GOLGA1, PSEN1, MDN1, TTLL5, ARHGAP5, ATP6V0A1, PDE2A, PEBP1, BDP1, ANK3, TPRG1L, CDC42SE2, ATP1B1, AGTPBP1, DENND6B, CSPP1, DYNC1I2, ATRNL1, GIT2, RAP1GAP, SPATA7, CCT4, WSCD2, ADAM22, USP4, ABI2, PTPN4, OGA, BRD8, ENTPD4, TOP2B, EFR3A, MIA3, GABBR1, TXN, ZNF532, ZC3H7B, ERCC3, MPDZ, VPS11, AKAP6, PTBP3, GRIK4, TLN2, PPP1R16B, AP3D1, RAB3A, CHPT1, PKD1, THYN1, NDUFS2, FOXJ2, SPTBN4, UBQLN1, DNAJC6, HMGXB3, VSNL1, SRGAP2B, CCDC171, GTF3A, DROSHA, SF1, DHX8, DPH1, MFN2, TPST2, CHRD, NDUFAF6, TMEM161A, USP35, SYBU, ANKRD6, CTNNAL1, MLIP, PCDH17, SERINC5, LRRC58, GPCPD1, ARRB2, TMEM9, PLEKHA1, CDK12, PHC1, KCTD1, CTSA, WDR47, MOCS2, ATG13, RAPGEF5, AUP1, CNTN3, UNC13B, FOCAD, DHX36, SF3B1, RIC8B, EIF2B3, YWHAB, SRGAP3, RBM25, KCNK1, ADGRL3, MRPL47, RC3H2, NAE1, LONRF1, CCDC112, ERC2, CELF5, ELP5, AGFG1, BRD10, ILF3, GOLT1B, MON2, RBIS, POMT1, PDE10A, TOGARAM1, GTF2H1, MPPED1, STRAP, LONP2, ARHGEF12, CENATAC, BTBD8, GON4L, BPTF, SNX17, CHORDC1, ZNF207, TRPC1, PDE1A, NOL6, CLASP2, ANK2, EIF2AK1, NR3C1, NAP1L4, NFASC, VPS13B, TSC1, PSME4
